Paper: PMC6400463
Source: Rummagene, which extracts columns of genes from supplementary tables. Genes are given as human symbols even where the study used another organism, and not in the table's order.

Column: v1.xml-Table_2-Gene
Genes (35): ADAP1, ALOX12, ANO10, BANF2, BRDT, CA5A, CMTM1, CYP2E1, DDHD1, DGKZ, DIPK1B, DMBX1, HDAC4, HLA-DPA1, KCNQ5, KIAA0319, LRRC27, MAD1L1, MFAP2, MLPH, MYH15, MYO10, MYOZ3, NAPRT, NDRG1, NDUFAF1, NFIL3, OSBPL9, POLR1B, PRDM16, PROM1, SKP2, STX1B, TAF4, TBCD

Column: v1.xml-Table_3-Gene
Genes (6): DGKZ, HDAC4, HLA-DPA1, MAD1L1, NDRG1, PROM1
